Paper: PMC12748465
Source: Rummagene, which extracts columns of genes from supplementary tables. Genes are given as human symbols even where the study used another organism, and not in the table's order.

Column: 12672_2025_Article_4103.nxml-Table_1-USPs
Genes (26): USP2 USP36 USP1 USP6 USP11 USP35 USP5 USP39 USP25 USP15 USP3 USP29 USP10 USP14 USP26 USP48 USP21 USP7 USP51 USP4 USP33 USP54 USP22 USP44 USP38 USP47
